Source: Rummagene, which extracts columns of genes from supplementary tables. Genes are given as human symbols even where the study used another organism, and not in the table's order.

Genes (19): PTCH1, PDGFRA, MSH6, GPC3, ERBB3, CD79A, FANCE, FLT3, DDR2, TSC2, CIC, BRCA1, KDR, SETD2, IDH2, MAP3K1, NFKBIA, ARID2, SRC
Column: CAS-111-4652-s002.docx-0-ABL1
Caption: specimen with recurrent tumor was carried out using an in‐house assay during treatment (Appendix **S1**)  Table S1  Click here for additional data file

Genes (19): BRCA2, TSHR, CD79B, MTOR, FAS, GRIN2A, DICER1, STK11, IKZF1, ASXL1, ERBB4, FUBP1, KIT, CREBBP, SF3B1, PTEN, PHF6, MAP4K3, NOTCH1
Column: CAS-111-4652-s002.docx-0-AKT1
Caption: specimen with recurrent tumor was carried out using an in‐house assay during treatment (Appendix **S1**)  Table S1  Click here for additional data file

Genes (19): KLF6, ERCC5, PTPN11, MUTYH, MDM2, ATM, GATA1, CRLF2, BRIP1, NOTCH2, PIK3CA, U2AF1, SUFU, IL6ST, DNMT3A, H3-3A, CDC73, FBXO11, SLC7A8
Column: CAS-111-4652-s002.docx-0-AKT2
Caption: specimen with recurrent tumor was carried out using an in‐house assay during treatment (Appendix **S1**)  Table S1  Click here for additional data file

Genes (19): CDH1, BTK, RAC1, NPM1, ATRX, FBXW7, MYC, MED12, H3C2, SMAD4, CSF1R, GATA2, PIK3R1, ECT2L, ESR1, KMT2D, TERT, IL7R, VHL
Column: CAS-111-4652-s002.docx-0-ALK
Caption: specimen with recurrent tumor was carried out using an in‐house assay during treatment (Appendix **S1**)  Table S1  Click here for additional data file

Genes (19): FGFR2, GATA3, KRAS, EZH2, RB1, TNFAIP3, MEN1, SMARCA4, BAP1, PMS2, BUB1B, EGFR, WT1, HNF1A, JAK1, NRAS, CTNNB1, MYD88, CDK12
Column: CAS-111-4652-s002.docx-0-AMER1
Caption: specimen with recurrent tumor was carried out using an in‐house assay during treatment (Appendix **S1**)  Table S1  Click here for additional data file

Genes (19): TNFRSF14, MET, FGFR3, PALB2, PPP2R1A, EP300, TENT5C, BCL6, SMARCB1, MAP2K1, RET, CDK4, NF1, CYLD, GNA11, CARD11, XPC, JAK2, HRAS
Column: CAS-111-4652-s002.docx-0-APC
Caption: specimen with recurrent tumor was carried out using an in‐house assay during treatment (Appendix **S1**)  Table S1  Click here for additional data file

Genes (19): GNAQ, SMO, DAXX, ZNF2, CDKN2A, FH, NF2, HSPH1, JAK3, MAP2K2, PAX5, MLH1, PRDM1, FANCA, ROS1, EPCAM, BCOR, CBL, TP53
Column: CAS-111-4652-s002.docx-0-AR
Caption: specimen with recurrent tumor was carried out using an in‐house assay during treatment (Appendix **S1**)  Table S1  Click here for additional data file

Genes (19): DDB2, CBLB, PBRM1, SPOP, NFE2L2, ERBB2, CHEK2, FLCN, FANCD2, BRAF, MSH2, GNAS, PRKAR1A, ZRSR2, IDH1, MAP2K4, TSC1, KDM6A, SDHB
Column: CAS-111-4652-s002.docx-0-ARID1A
Caption: specimen with recurrent tumor was carried out using an in‐house assay during treatment (Appendix **S1**)  Table S1  Click here for additional data file

Paper: PMC7734002
